Source: Rummagene, which extracts columns of genes from supplementary tables. Genes are given as human symbols even where the study used another organism, and not in the table's order.

Genes (316): C2 KLRB1 CD247 CD3D GIMAP7 GZMH CMPK2 JCHAIN C1QA WARS1 LTB OR2I1 ERAP2 TMEM176B SLC15A3 SAMD9L APOL1 SIGLEC10 HLA-B IL4I1 IL2RA FYB1 DERL3 SH2D1A ARHGAP9 IRF8 ZAP70 TIGIT GPX2 CSF1R UBA7 CD53 IL12RB1 GPSM3 HLA-DMB MNDA CXCL9 CXCL10 AKNA VAV1 ACKR1 HLA-DQB2 RCSD1 FGR IFIT2 CYP27A1 IDO1 ICOS CD274 SIT1 CLEC4A APOL3 LAP3 TRIM22 PSMB9 ARHGAP30 SASH3 CYBB CD163 CCL19 UCP2 LILRB2 SELPLG HLA-DPB1 IL2RG C3AR1 CTSS CD2 CD52 SELL FOXP3 CCR5 INPP5D PSMB10 HLA-DQA1 PLEK CCR1 SECTM1 HLA-DQB1 SLA2 FDCSP CXCR6 CIITA PLAAT4 AKR1C1 FGL2 SIGLEC1 GMFG NCF4 CD3G LY86 THEMIS2 CSF2RB PREX1 CD48 EVI2A SPOCK2 IL2RB RNASE1 PTGDS PIM2 ADAMDEC1 NCKAP1L OASL SUSD3 APBB1IP CCL5 GBP5 ITGAL TMEM176A SLA CXCR4 APOBR CD3E MS4A7 GZMA SAA1 RGS1 EVI2B MYO1F TAP1 CD8B S1PR4 FCGR3A CD8A PTHLH HLA-DRA HLA-DQA2 GNLY IFI35 GBP1 DOK2 ETV7 GPR183 SLCO2B1 STAT1 ALOX5 GZMK BCL2A1 CSF1 CCL8 SAMHD1 SPI1 FPR3 AIF1 FCER1G HK3 EPSTI1 IL32 BIN2 DOCK2 HCLS1 LPXN RNASE6 SLAMF7 SLAMF8 SRGN AKR1C2 RASAL3 VCAM1 PLA2G7 CALHM6 PLA2G2D AOAH GZMM RSAD2 ISG20 TENT5C HLA-DOA ISG15 LCK JAK3 SLAMF6 C1QC IKZF1 BST2 HCST CD84 GIMAP6 CST7 LAPTM5 VAMP5 MAP4K1 SAMSN1 FCGR2A SPN TAGAP MX1 HLA-DRB1 MRC1 HLA-DMA SERPINA1 CCL3 LGALS2 MS4A4A CCL13 C3 APOL6 CD74 APOE APOBEC3G NKG7 SERPING1 LILRB4 CLEC10A BATF IL21R STAB1 GBP4 C1QB IFITM1 UBD LGALS9 GZMB CD79A IFI44L CTLA4 LAG3 DPT GIMAP2 ADA2 LST1 SNX20 CXCL13 ITGB2 CCL18 PPP1R16B CD7 CCR7 CCL21 LSP1 CD6 CXCR3 CD79B PTPN7 IGLL5 GIMAP4 IFIT3 MZB1 SLC40A1 IL10RA GALM TIPE2 PDCD1 IGSF6 CYTIP ITM2A SEPTIN1 PTPRC CPVL C1orf162 ABI3 CCL2 ICAM1 FERMT3 LCP2 TYROBP ZNF683 CCL4 ACSL5 LCP1 CTSW MMP12 RASSF4 TNFRSF1B CD37 ALOX5AP TRPV2 CD27 IKZF3 TNFSF13B PRF1 BATF2 CMKLR1 MS4A6A VSIG4 MPEG1 CXCL11 LYZ CD300LF HLA-DPA1 CORO1A HAPLN3 FBP1 SLC7A7 IRF1 WIPF1 SIRPG CD96 LAIR1 NFAM1 RASSF2 CYTH4 S100B GBP2 ARHGDIB APOC1 HCK CD86 CD14 HLA-DRB5 TBC1D10C PILRA TNFRSF14 FMNL1 PIK3AP1 LRRC25 CD4 HLA-F FOLR2 CD300A CD5 HAVCR2 CHI3L1 IL18BP WAS
Column: mmc1.xls-DEGs_Immune-ID

Genes (355): SLC7A7 LAPTM5 IL4I1 COL15A1 DIO2 SFRP4 COL5A1 C3 POSTN PREX1 OR2I1 ACTA1 FAM25A SERPING1 CXCL11 COL18A1 C11orf96 IGF2 MNDA CCL2 GYPC SRPX MYL9 MMP1 SRGN MRC1 NNMT MYL2 STAC3 IL2RB PRF1 PECAM1 VIM MMP7 OMD COL6A1 SPARCL1 GMFG CALD1 COL4A2 RNASE6 COL6A3 MMP9 WIPF1 ALOX5AP ITGA11 TPM2 IL2RG ADAMTS12 KRT78 SPRR2F SPRR2D TGM2 C1QC DCN CCN4 PMEPA1 SPRR3 CD3D SLAMF8 AIF1 HLA-DPA1 TGM1 ANTXR1 COL1A1 GEM CD48 CDH11 AXL LUM TRPV2 CXCL9 GPSM3 VSIG4 CPXM1 IRF8 GPR183 TNC MMP12 MGP TMEM176B KRT19 COMP SPI1 HLA-DQA2 RNASE1 COL11A1 CD2 EVI2A CRISPLD2 MXRA5 S100A9 SLCO2B1 STAB1 HSPG2 LRRC15 COLEC12 IL2RA IL10RA ZNF469 FGFR1 MPEG1 CKM EDNRA CCL19 NCKAP1L ALDH3A1 ENG NID1 TGFB3 CTSS CSTA LYPD2 VCAN DOK2 EVI2B FCGR2A CCL21 CALML5 WAS ANPEP MMP11 BICC1 MFAP4 GAS1 OLFML3 GBP5 CPXM2 ANXA6 BGN ISLR TNS3 TUBA1A GIMAP4 CSF1R SPP1 TGFBI LRRC32 GBP1 PLA2G7 THBS4 TMEM119 CCL5 APOE COL8A1 SERPINA1 C1R LAMA4 FIBIN FPR3 IDO1 TNFRSF1B CYBB ADAMDEC1 GUCY1A1 AMTN SFRP2 FYB1 OLFML1 TAGLN EFEMP2 CD8A NID2 CMKLR1 CHI3L1 SPRR1A PTPRC F13A1 C3AR1 DAB2 COL5A3 S100A8 F2R HLA-DPB1 SFRP1 GIMAP7 PRELP SELL MSLN TNFAIP6 HCK ANGPTL2 CTHRC1 HAVCR2 MMP2 GBP4 ARSI ADA2 CD248 C5AR1 TYROBP CD52 HLA-DQB1 FMOD FBN1 RCN3 DDR2 F2RL2 TIMP1 CST7 CD4 IFIT3 PODN COL14A1 FGL2 CCL18 ACTA2 DPYSL3 CMTM3 GLT8D2 DES THY1 HLA-DQA1 PDGFRL VCAM1 HCLS1 GGT5 PLPP4 LYZ WNT2 MAN1A1 HLA-DRB5 LILRB4 MMP3 LCN2 LCP2 SPON1 MS4A7 ALOX5 RARRES2 COL1A2 IGFBP5 CLDN7 HLA-DRA MSC CD53 COL10A1 SPRR2A COL3A1 PTGDS LOXL2 CST1 PRRX1 FOLR2 C1QB CD37 COL6A2 ADAM19 NMU IL7R INHBA PDGFRB HTRA3 LCP1 SPARC GREM1 JCHAIN FBLN2 ABI3 TPSAB1 ITGB2 HLA-DMB FCGR3A IGSF6 HLA-DRB1 CD27 SERPINF1 FBLN5 CKB MEDAG ADAMTS2 SDC2 RGS1 CPQ MXRA8 COL4A1 SELPLG CCN2 TIMP2 CPA3 CSF1 FNDC1 S100A12 APOC1 CD93 A2M GASK1B HLA-DMA CCL13 COL12A1 CD163 FN1 LAIR1 RHCG THBS1 CTSK CXCL13 TNFSF12 HEG1 KRT4 ICAM1 SULF1 ADAM12 SASH3 DPT GZMB PDGFRA FAP APOD MS4A6A PCOLCE C1QTNF1 PMP22 CCDC80 TGFBR2 LAMP5 FCER1G CXCL12 SPOCK2 OLFML2B ELN APLNR DACT1 HLA-DOA NKG7 HCST C1S AEBP1 COL5A2 LTBP2 CXCR4 FSTL1 CD74 CD3E ASPN PXDN THBS2 CD14 C1QA CXCL10 ADGRA2 EMILIN1 ITGAL TMEM176A MRC2 CCR1 FERMT3 SLC40A1 IGLL5 PLEK MS4A4A MMP13 CTSO GZMA SAMHD1
Column: mmc1.xls-DEGs_Stromal-ID

Genes (309): GZMM TYROBP SLAMF7 CD14 EVI2A ARHGAP30 CD6 BATF2 CD300LF CXCR6 PDCD1 C2 WIPF1 MRC1 HLA-DOA PIK3AP1 CTSS CTSW HLA-DMB CCL18 CD96 FCGR3A HCST IL2RG SERPING1 GIMAP7 IFI35 RNASE1 MX1 LPXN ALOX5 VSIG4 CD4 IL2RB ALOX5AP SLCO2B1 CCR1 FMNL1 PTPRC SELPLG HLA-DPB1 SIT1 CD8B SLAMF6 KLRB1 LGALS2 MZB1 MNDA MMP12 HLA-DMA CXCL10 FCER1G GIMAP6 MAP4K1 CIITA TNFRSF1B IGLL5 SLA2 CXCL13 CD3E LCK CST7 CMPK2 GBP5 VAV1 IDO1 CSF2RB CD163 PILRA ITGAL IFITM1 SLA ABI3 CYP27A1 CD247 IFIT2 CCL13 IFIT3 SAMHD1 FYB1 TBC1D10C IKZF3 C1QA AIF1 MS4A6A APOL6 SNX20 RCSD1 IL21R MS4A7 GMFG IL12RB1 CSF1R IRF1 DOK2 GPSM3 CD84 GBP2 CXCR4 PREX1 RNASE6 LTB CXCL9 APBB1IP HLA-DQB1 CD52 NCF4 PSMB10 GNLY PTGDS AOAH LILRB4 SLC15A3 FGR ICAM1 CD5 RASAL3 NFAM1 SECTM1 STAB1 WARS1 APOL3 CCL5 C3 HLA-DRB5 NKG7 ITGB2 BCL2A1 EVI2B PRF1 ETV7 BATF HLA-B CD7 CYTIP ARHGDIB APOE CYBB SASH3 SLC7A7 UBA7 SEPTIN1 CD74 FERMT3 CCL2 WAS CLEC10A ITM2A MS4A4A FPR3 SUSD3 RASSF2 HK3 CCL21 JAK3 ISG15 APOBR CYTH4 ADA2 ICOS TIPE2 UCP2 INPP5D BIN2 CCL3 SIGLEC1 HLA-DQA2 CD27 LILRB2 GIMAP2 IGSF6 SAMD9L CORO1A APOL1 SAMSN1 CD2 THEMIS2 LAIR1 ERAP2 BST2 LAPTM5 CD79A MPEG1 TRPV2 IFI44L LRRC25 HLA-DQA1 C3AR1 SERPINA1 CXCR3 GZMB PSMB9 GIMAP4 CCR5 TIGIT TENT5C HAPLN3 HLA-F GZMA CD3G TNFSF13B CPVL SLC40A1 CHI3L1 ACSL5 APOC1 SRGN CD86 PPP1R16B LGALS9 VCAM1 STAT1 IRF8 CMKLR1 RASSF4 LAP3 CCL19 C1orf162 IL4I1 HCK PLEK CD274 LCP1 TMEM176B HLA-DPA1 NCKAP1L TNFRSF14 EPSTI1 JCHAIN LCP2 GBP1 SPI1 GALM CD48 CD79B OR2I1 C1QC ARHGAP9 S100B SIGLEC10 ZAP70 SPN GZMK FOLR2 AKNA PLA2G2D CSF1 FCGR2A DERL3 RSAD2 LYZ RGS1 LST1 PTHLH LY86 IL10RA GZMH PLA2G7 C1QB VAMP5 IL18BP GPR183 TAP1 SPOCK2 CD53 CCL8 FOXP3 HCLS1 HLA-DRA ZNF683 SELL TAGAP PTPN7 LSP1 FBP1 ISG20 IL32 SH2D1A PIM2 S1PR4 HAVCR2 SLAMF8 HLA-DRB1 UBD CD8A TMEM176A HLA-DQB2 CCR7 CALHM6 APOBEC3G MYO1F CXCL11 OASL GBP4 TRIM22 CTLA4 CCL4 CD3D IKZF1 SIRPG FGL2 LAG3 ADAMDEC1 CD300A CLEC4A CD37 IL2RA DOCK2 PLAAT4
Column: mmc3.xls-imm_stro_com_genes-Immune

Genes (184): AEBP1 A2M MEDAG ADGRA2 ACTA1 TNC SFRP4 CXCL12 GLT8D2 CDH11 GEM VCAN TPM2 TNS3 PXDN DIO2 MMP2 SPRR2F COL11A1 OLFML2B ITGA11 GUCY1A1 SRPX SFRP2 ENG ANPEP ISLR EMILIN1 PMEPA1 LOXL2 PRRX1 APLNR MFAP4 CSTA ACTA2 SERPINF1 GREM1 SPON1 COL3A1 C11orf96 TGFB3 SULF1 MMP13 NID2 FSTL1 PECAM1 FBLN5 DPT DES PLPP4 ELN OLFML1 COL6A3 MMP11 TGFBR2 LYPD2 S100A9 F2R BICC1 ADAMTS2 CTSK SPRR2A DCN CPXM2 KRT4 ANTXR1 COL5A1 FNDC1 TNFAIP6 MXRA5 RARRES2 THBS2 COL6A2 CCN2 COL5A3 PDGFRA COL1A2 HEG1 LCN2 FGFR1 FMOD LUM PDGFRB PRELP ZNF469 MYL2 CTHRC1 FBN1 PMP22 BGN MGP F2RL2 NMU TMEM119 THY1 LRRC15 CD93 COL4A2 SPRR2D CST1 MYL9 COL1A1 THBS1 DAB2 MMP7 DPYSL3 POSTN FN1 GAS1 ASPN SPARC INHBA COL14A1 DACT1 DDR2 GASK1B CCN4 CPXM1 COL8A1 COL10A1 PCOLCE LAMA4 HSPG2 TAGLN OMD PODN WNT2 THBS4 ADAM12 LRRC32 CKM PDGFRL ANGPTL2 CPQ FAM25A OLFML3 FAP EDNRA FIBIN COL12A1 COMP S100A8 CMTM3 S100A12 NID1 ADAMTS12 MSC TUBA1A LTBP2 APOD CALML5 LAMP5 TIMP2 HTRA3 CD248 COL4A1 RHCG SPRR1A C1QTNF1 MXRA8 VIM MRC2 COL5A2 CCDC80 NNMT SPARCL1 SPRR3 KRT78 GGT5 IGF2 COLEC12 TGM1 CRISPLD2 IGFBP5 STAC3 F13A1 COL6A1 EFEMP2 FBLN2 RCN3 COL15A1 CALD1 SDC2 COL18A1
Column: mmc3.xls-imm_stro_com_genes-Stromal

Genes (118): CTLA4 SNX20 SIT1 BATF GBP5 CD7 TBC1D10C IKZF1 CORO1A SLA SLAMF6 APOBR IL2RA IKZF3 IL10RA IDO1 FOXP3 FGL2 SLA2 CD3D RASAL3 IL2RG ARHGAP30 GIMAP7 PDCD1 CXCL13 INPP5D APBB1IP LGALS2 CCR7 GZMK GBP1 GZMM TAP1 MZB1 CSF2RB ABI3 ADAMDEC1 CALML5 IFI44L DOK2 CD3G MYL2 CST7 CXCR6 LTB IL2RB WARS1 HLA-DQB2 ACTA1 GALM SELPLG PPP1R16B RASSF2 CALHM6 DES GIMAP6 NCKAP1L CD27 SFRP2 CD5 LILRB2 CLEC10A PTPRC CXCL11 SASH3 CXCL9 IL21R CD247 SPOCK2 S100A8 LCK CD4 JCHAIN ZAP70 CD2 DOCK2 SIRPG ITGAL CD96 RCSD1 CSTA CYTIP WIPF1 IL12RB1 BATF2 CD6 ETV7 SELL GBP4 ICOS CD8A FGR PRF1 TENT5C CCL5 EVI2B IRF1 CXCL10 CD3E SPN NNMT TNFRSF1B SPI1 ARHGAP9 PTPN7 FAP NKG7 S1PR4 TIGIT CLEC4A LSP1 CD79A CXCR3 LGALS9 KLRB1 IGLL5 CKM
Column: mmc4.xls-cox_results-Unnamed_0

Paper: PMC11152963
